Paper: PMC3717947
Source: Rummagene, which extracts columns of genes from supplementary tables. Genes are given as human symbols even where the study used another organism, and not in the table's order.

Column: oncotarget-03-1194.nxml--Gene
Caption: list of confirmed mutations demonstrated only 3 genes altered in more than one tumor: IDH**1**  Validated somatic mutations from whole exome sequencing of 4 IDH-mutant LGGsIDH1G5G18G6ATRXTP53MUC4MYBBP1AOR2B6ABCC11GABRB3TNFRSF11BCR1KIAA1731HERC2KIAA1211EXT2SRA1
Genes (17): MUC4, CRACD, GABRB3, SRA1, MYBBP1A, CEP295, CR1, EXT2, TP53, CLIC1, ATRX, GPANK1, HERC2, ABCC11, TNFRSF11B, IDH1, OR2B6
